Gene lists read by software from the paper's tables and supplementary files (Rummagene). Names were converted to human gene symbols, whatever the organism studied; row order is not kept.

Genes (8): CYP2E1, CYP3A4, CYP2D6, CYP2B6, CYP2C8, CYP2C9, CYP1A2, CYP2C19
Column: v1.xml-Table_1-P450_enzyme

Paper: PMC3502654
